Gene lists read by software from the paper's tables and supplementary files (Rummagene). Names were converted to human gene symbols, whatever the organism studied; row order is not kept.

Genes (18): SLC29A1, ABCC5, SLC15A1, SLC52A2, ABCB4, SLCO3A1, SLC28A3, SLCO2B1, SLCO1A2, SLC29A3, SLCO5A1, ABCC4, SLC28A1, SLCO4A1, SLC22A5, ABCG2, SLC22A4, SLC15A2
Column: v1.xml-Table_2-Transporter

Genes (20): ABCB4, ABCC5, ABCG2, SLCO4A1, SLC15A2, SLC29A3, ABCC1, SLCO5A1, SLC22A1, SLC28A3, SLCO2B1, SLC28A1, SLC29A1, SLC22A5, ABCB1, SLC22A3, ABCC2, SLCO3A1, SLC15A1, SLC22A4
Column: v1.xml-Table_2-Gene

Paper: PMC12002141
